Gene lists read by software from the paper's tables and supplementary files (Rummagene). Names were converted to human gene symbols, whatever the organism studied; row order is not kept.

Genes (11): CAMK4 CDK2 CHEK1 DAPK1 GSK3B IRAK1 LCK MAPKAPK2 MINK1 PAK1 ROCK1
Column: v1.xml-Table_3-Kinase

Paper: PMC5875723
